Paper: PMC4299601
Source: Rummagene, which extracts columns of genes from supplementary tables. Genes are given as human symbols even where the study used another organism, and not in the table's order.

Column: msb0010-0760-sd2.pdf-6-PLXND1_NOTCH2
Caption: bicistronic doxycycline-inducible Neurogenin expression cassette to trigger neurogenesis in human iPS cells (Fig 1A; **Supplementary Fig S1**)  Supplementary Information
Genes (19): ACHE, CACNA1A, CADM1, CDH1, CDK5, DNER, DNM3, GPM6A, NLGN2, NLGN3, NLGN4Y, NRCAM, NRG1, PCDHB10, PCDHB14, PCDHB2, PCDHB3, PCDHB4, POU4F1

Column: msb0010-0760-sd2.pdf-12-Unnamed_5
Caption: bicistronic doxycycline-inducible Neurogenin expression cassette to trigger neurogenesis in human iPS cells (Fig 1A; **Supplementary Fig S1**)  Supplementary Information
Genes (5): CEBPB, JUNB, NEUROD2, PAX6, POU3F2
